Paper: PMC9042845
Gene lists read by software from the paper's tables and supplementary files (Rummagene). Names were converted to human gene symbols, whatever the organism studied; row order is not kept.

Column: 41416_2021_Article_1697.nxml--Unnamed_0
Caption: lag-time of >9–18 months. As a second example, the discrimination performance of FR-alpha was 0.7**3**  Sensitivity at 95% and 98% specificity for the top biomarkers by time between blood draw and ovarian cancer diagnosisMarkerCA125HE4FR-alphaMKCXCL13hK11ADAM8WISP1MSLN
Genes (8): MSLN WFDC2 MUC16 KLK11 CXCL13 ADAM8 FOLR1 CCN4
